Paper: PMC5342491
Source: Rummagene, which extracts columns of genes from supplementary tables. Genes are given as human symbols even where the study used another organism, and not in the table's order.

Column: oncotarget-07-69466.nxml--Unnamed_0
Caption: was highly expressed in younger patients relative to older ones (91% [61/67] versus 77% [6**4**)  Mutational analysis (sequencing): IDH wild type GBMsABL1AKT1ALKAndrogen ReceptorAPCARAFATMATRXBAP1BRAFBRCA1BRCA2CDK4CDKN2ACHEK1CHEK2cKITcMETCSF1RCTNNB1DDR2EGFRERBB2ERBB3FGFR1FGFR2FGFR3FLT3GNA11GNAQGNASHRASIDH1IDH2JAK2KDRKRASMEK1MEK2MLH1MPLNF1NOTCH1NRASNTRK1PDGFRAPDGFRBPIK3CAPTCH1PTENPTPN11RAF1RETROS1SMARCA4SMOTP53VHLWTI
Genes (55): NRAS, BAP1, EGFR, FGFR2, CHEK1, PTEN, RET, NOTCH1, HRAS, ARAF, ERBB3, AKT1, ALK, NTRK1, FLT3, CDK4, CSF1R, CHEK2, PTPN11, SMARCA4, BRAF, FGFR3, MAP2K1, ERBB2, BRCA2, VHL, MPL, CTNNB1, SMO, ABL1, PTCH1, GNAS, IDH1, KRAS, GNA11, ROS1, IDH2, PIK3CA, PDGFRB, MAP2K2, NF1, APC, KDR, ATRX, JAK2, BRCA1, CDKN2A, ATM, RAF1, MLH1, FGFR1, DDR2, TP53, GNAQ, PDGFRA
